Paper: PMC4155196
Gene lists read by software from the paper's tables and supplementary files (Rummagene). Names were converted to human gene symbols, whatever the organism studied; row order is not kept.

Column: jvms-76-1141.pdf-4-Unnamed_0
Genes (8): KRT15 KRT31 KRT40 KRT7 KRT71 KRT72 KRT73 KRT78
